Paper: PMC8810827
Gene lists read by software from the paper's tables and supplementary files (Rummagene). Names were converted to human gene symbols, whatever the organism studied; row order is not kept.

Column: Data_Sheet_1.docx-0-ICG_genes
Caption: several literatures investigating the involvement of ICGs in cancers (26–29). ICGs are displayed in **Supplementary Table S1**  Click here for additional data file
Genes (91): ADORA2A, BTLA, BTN2A1, BTN2A2, BTN3A1, BTNL3, BTNL9, CD160, CD200, CD200R1, CD209, CD226, CD244, CD27, CD274, CD276, CD28, CD40, CD40LG, CD44, CD47, CD48, CD70, CD80, CD86, CD96, CEACAM1, CTLA4, HHLA2, HLA-A, HLA-B, HLA-C, HLA-DMA, HLA-DMB, HLA-DOA, HLA-DOB, HLA-DPA1, HLA-DPB1, HLA-DQA1, HLA-DQB1, HLA-DRA, HLA-DRB1, HLA-DRB3, HLA-DRB4, HLA-DRB5, HLA-E, HLA-F, HLA-G, ICOS, ICOSLG, IDO1, IDO2, KIR2DL1, KIR2DL2, KIR2DL3, KIR2DL4, KIR2DL5A, KIR2DS1, KIR2DS2, KIR2DS3, KIR2DS4, KIR2DS5, KIR3DL1, KIR3DL2, KIR3DL3, KIR3DS1, LAG3, LAIR1, LGALS9, NECTIN2, NRP1, PDCD1LG2, PVR, SIRPA, TDO2, TIGIT, TMIGD2, TNFRSF12A, TNFRSF14, TNFRSF18, TNFRSF25, TNFRSF4, TNFRSF8, TNFRSF9, TNFSF14, TNFSF15, TNFSF18, TNFSF4, TNFSF9, VSIR, VTCN1

Column: Data_Sheet_1.docx-2-genes
Caption: several literatures investigating the involvement of ICGs in cancers (26–29). ICGs are displayed in **Supplementary Table S1**  Click here for additional data file
Genes (88): ADORA2A, BTLA, BTN2A1, BTN2A2, BTN3A1, BTNL3, BTNL9, CD160, CD200, CD200R1, CD209, CD226, CD244, CD27, CD274, CD276, CD28, CD40, CD40LG, CD44, CD47, CD48, CD70, CD80, CD86, CD96, CEACAM1, CTLA4, DLX3, HAVCR2, HCRTR2, HHLA2, HLA-A, HLA-B, HLA-C, HLA-DMA, HLA-DMB, HLA-DOA, HLA-DOB, HLA-DPA1, HLA-DPB1, HLA-DQA1, HLA-DQB1, HLA-DRA, HLA-DRB1, HLA-DRB5, HLA-E, HLA-F, HLA-G, ICOS, ICOSLG, IDO1, IDO2, KIR2DL1, KIR2DL3, KIR2DL4, KIR2DS4, KIR3DL1, KIR3DL2, KIR3DL3, LAG3, LAIR1, LGALS9, NECTIN2, NRP1, PDCD1, PDCD1LG2, PLEKHG5, PVR, SIRPA, TDO2, TIGIT, TMIGD2, TNFRSF12A, TNFRSF14, TNFRSF18, TNFRSF25, TNFRSF4, TNFRSF8, TNFRSF9, TNFSF14, TNFSF15, TNFSF18, TNFSF4, TNFSF9, TPH2, VSIR, VTCN1

Column: Data_Sheet_1.docx-3-genes
Caption: several literatures investigating the involvement of ICGs in cancers (26–29). ICGs are displayed in **Supplementary Table S1**  Click here for additional data file
Genes (30): CD200R1, CD276, CD40LG, CD70, CD80, CEACAM1, CTLA4, HLA-DPA1, HLA-DPB1, HLA-DRA, HLA-DRB1, HLA-DRB5, HLA-G, ICOS, IDO1, KIR2DL4, LAG3, PDCD1LG2, TDO2, TIGIT, TNFRSF12A, TNFRSF18, TNFRSF25, TNFRSF4, TNFRSF9, TNFSF15, TNFSF4, TNFSF9, VSIR, VTCN1

Column: Data_Sheet_1.docx-4-Gene; Data_Sheet_1.docx-5-CD274-related_ICGs
Caption: several literatures investigating the involvement of ICGs in cancers (26–29). ICGs are displayed in **Supplementary Table S1**  Click here for additional data file
Genes (8): ADORA2A, BTLA, CD27, CD28, CD40LG, CTLA4, ICOS, TNFRSF4

Column: Data_Sheet_1.docx-6-ICGs
Caption: several literatures investigating the involvement of ICGs in cancers (26–29). ICGs are displayed in **Supplementary Table S1**  Click here for additional data file
Genes (9): ADORA2A, BTLA, CD27, CD274, CD28, CD40LG, CTLA4, ICOS, TNFRSF4
